Paper: PMC7531389
Source: Rummagene, which extracts columns of genes from supplementary tables. Genes are given as human symbols even where the study used another organism, and not in the table's order.

Column: fimmu-11-02129.nxml--TF
Caption: was FOS, a TF identified as repressor of NFKB1 transcription in the TRRUST database (**Table 4**)  Transcription factors that regulate NFKB1 by TRRUSTAPEX1ARBCL3BCL6BTF3EGR1EP300ETV3FHL2FOSGATA3HDAC1HDAC9HOXA9HSF1LYL1NFKB1NFKBIANR1H4NR1I2NR3C1PARP1PIRRBPJRELARUNX1SP1SP3SP4SRSF1TAL1TNFAIP3TP53TRIM22USF1ZNF382
Genes (36): APEX1, AR, BCL3, BCL6, BTF3, EGR1, EP300, ETV3, FHL2, FOS, GATA3, HDAC1, HDAC9, HOXA9, HSF1, LYL1, NFKB1, NFKBIA, NR1H4, NR1I2, NR3C1, PARP1, PIR, RBPJ, RELA, RUNX1, SP1, SP3, SP4, SRSF1, TAL1, TNFAIP3, TP53, TRIM22, USF1, ZNF382
